Paper: PMC8151247
Gene lists read by software from the paper's tables and supplementary files (Rummagene). Names were converted to human gene symbols, whatever the organism studied; row order is not kept.

Column: cancers-13-02311.nxml--Protein
Caption: however, others lack validation in primary patient-derived samples or CML mouse-models (as summarized in **Table 1**)  PPs in CMLDUSP1UBASH3BPTPN13PTPRGPTPN6PTPN11PPP2CAPTENPTPN1PPFIA1PTPN22ACP1PPP1CATC-PTP
Genes (9): PTPN1, PTPA, DUSP1, UBASH3B, ACP1, PTPN13, PTPN11, PTPRG, PTEN
